Paper: PMC7145271
Source: Rummagene, which extracts columns of genes from supplementary tables. Genes are given as human symbols even where the study used another organism, and not in the table's order.

Column: pgen.1008667.s003.xlsx-SNPdescription-Gene_refGene
Caption: [29]. The polygenic risk score using the more commonly occurring 147 PrCa risk SNPs (**S1 Table**)  Bioinformatic annotation of 147 prostate cancer risk SNPs.(XLSX)  Click here for additional data file
Genes (84): ADGRG1 ADNP AFM ARMC2 ATAT1 ATM B3GAT1 BCL2 BCL2L11 BLTP3A CASP8 CDCA7 CDKN1B CHD3 COL23A1 CTBP2 DOCK2 EBF2 EEFSEC EHBP1 EMSY FARP2 FBRSL1 FERMT2 FGF10 FOXP4 GDF7 GOLPH3L HAUS6 HNF1B HOXB13 HTR3B INCENP ITGA6 ITGB8 JAZF1 KCNN3 KDM2A KLK3 KNL1 LARP4B LMTK2 MAD1L1 MAP2K1 MBNL1 MDM4 MECOM MLPH MMP14 MMP7 MOB2 MYO6 MYO9B NEDD9 NOL10 NOTCH4 PAX9 PDLIM5 PKNOX2 PPFIBP2 RAD51B RASSF3 RFX6 RFX7 RGS17 RNF43 RNLS SIDT1 SLC22A3 SUGCT TCF4 TCF7L2 TERT THADA TIMM23B TNRC6B TNS3 TOR1A TRIM8 TTC28 UBAP2 VPS53 ZBTB38 ZGPAT

Column: pgen.1008667.s003.xlsx-SNPdescription-Gene_ensGene
Genes (80): ADGRG1 ADNP AFM ARMC2 ATAT1 ATM B3GAT1 BCL2 BCL2L11 BLTP3A CASP8 CDCA7 CDKN1B CHD3 COL23A1 CTBP2 DOCK2 EBF2 EEFSEC EHBP1 EMSY FARP2 FBRSL1 FERMT2 FGF10 FOXP4 GOLPH3L HAUS6 HOXB13 HTR3B INCENP ITGA6 ITGB8 JAZF1 KCNN3 KDM2A KNL1 LARP4B LMTK2 MAD1L1 MAP2K1 MARCHF8 MBNL1 MDM4 MECOM MLPH MMP14 MMP7 MOB2 MYO6 MYO9B NOL10 NOTCH4 PAX9 PDLIM5 PKNOX2 PPFIBP2 RAD51B RASSF3 RFX6 RFX7 RGS17 RNLS SIDT1 SLC22A3 SPINT2 SUGCT TCF4 TCF7L2 TERT THADA TMPRSS2 TNRC6B TNS3 TOR1A TRIM8 TTC28 VAMP8 VPS53 ZBTB38

Column: pgen.1008667.s004.xlsx-147SNPs_qtl_result-SNP_gene
Caption: FH samples. The details of the significant results for eQTL mapping are shown in **S2 Table**  Results of eQTL and meQTL mapping for 147 prostate cancer risk SNPs among the three datasets (FH, TCGA, Mayo).(XLSX)  Click here for additional data file
Genes (81): ADGRG1 ADNP AFM ARHGAP6 ARMC2 ATAT1 ATM B3GAT1 BCL2 BCL2L11 BLTP3A CASP8 CDKN1B CHD3 COL23A1 CTBP2 DOCK2 EBF2 EEFSEC EHBP1 EMSY FARP2 FBRSL1 FERMT2 FGF10 FOXP4 GDF7 GOLPH3L HAUS6 HNF1B HOXB13 HTR3B INCENP ITGA6 ITGB8 JAZF1 KCNN3 KDM2A KNL1 LARP4B LMTK2 MAD1L1 MAP2K1 MARCHF8 MBNL1 MDM4 MECOM MLPH MOB2 MYO6 MYO9B NEDD9 PAX9 PDLIM5 PKNOX2 PPFIBP2 RAD51B RASSF3 RFX6 RFX7 RGS17 RNF43 RNLS SHROOM2 SIDT1 SLC22A3 SUGCT TCF4 TCF7L2 TERT THADA TIMM23B TNRC6B TNS3 TOR1A TRIM31 TRIM8 TTC28 XAGE3 ZBTB38 ZGPAT

Column: pgen.1008667.s004.xlsx-147SNPs_qtl_result-FH_cis_eQTL_eGene
Genes (26): ARNT ASCL2 BHLHA15 BLTP3A DIS3L EBF2 HLA-DPB1 HLA-DRB5 INCENP IRX4 LDAH MAP3K20 MLPH MMP7 MRPL52 MSMB MYO6 POLI PPP1R14A RASSF6 RCE1 RGS17 SLC22A3 SLC39A1 TOR1B TUBA1C

Column: pgen.1008667.s004.xlsx-147SNPs_qtl_result-TCGA_cis_eQTL_eGene
Genes (30): ATP2B1 B3GAT1 BIK BMPR1B CISD3 CLDN25 CTBP2 EBF2 EMSY FLACC1 FOXP4 GOLPH3L HAUS6 IRX4 ITGA6 KRT8 MAPRE1 MBNL1 MLPH MMP7 MOB2 MRM2 NUDT11 POLI RAD9A RGS17 RUVBL1 SESN1 UTP6 ZNF652

Column: pgen.1008667.s006.xlsx-Hutch_mediation_result-gene_x
Caption: the majority of which are SME. The details of mediation results are shown in **S4 Table**  Results of mediation analyses for triplets of eQTL-CpG methylation-eGenes for prostate cancer risk SNPs which were both eQTL and meQTL (FH and TCGA data).(XLSX)  Click here for additional data file
Genes (36): ARNT ASCL2 BHLHA15 BLTP3A BMPR1B BORCS7 EBF2 HLA-DPB1 HLA-DQB1 HLA-DRB5 INCENP IRX4 KDSR LDAH MAGED4 MLPH MMP7 MRPL52 MSMB MYO6 NT5C2 NUDT11 PDLIM5 POLI PPP1R14A RASSF6 RGS17 SLC22A3 SLC39A1 SLC68A1 TLCD3A TOR1B TUBA1C VARS2 VPS4B VPS53

Column: pgen.1008667.s006.xlsx-TCGA_mediation_result-gene_x
Genes (64): ARFGAP2 ARFRP1 B3GAT1 BHLHA15 BLTP3A BMPR1B BORCS7 C1QL4 C2 C9orf78 CATSPERG CISD3 CLDN25 CTBP2 EBF2 EMSY FKBPL FLACC1 FOXP4 GEMIN4 GOLPH3L HAUS6 HAUS8 HLA-DQA1 HLA-DQA2 HLA-DQB1 HLA-DQB2 HLA-DRB1 HLA-DRB5 IMPG1 IRX4 ITGA6 KRT8 LMTK2 MAPRE1 MLPH MMP7 MOB2 MRM2 MSMB MYO6 MYO9B NCOA4 NDUFS3 NUDT11 PACSIN1 POLI PPP1R14A RGS17 RNF5 RUVBL1 SESN1 SLC2A4RG SLC68A1 TECPR1 TIMM23 TLCD3A TOR1B TRIM26 TRIM8 TUBA1C VPS53 ZFP57 ZNF652
